Source: Rummagene, which extracts columns of genes from supplementary tables. Genes are given as human symbols even where the study used another organism, and not in the table's order.

Genes (5): NOTCH1, ZNF292, PTPN11, EED, CREBBP
Column: DataSheet_1.xlsx-Supplementary_Table_4-Supplementary_table_4_Gene_mutations_detected_by_next_generation_sequencing_and_RNA_sequencing
Caption: PTPN11 mutations, relapsed with complex karyotypes, failed ALL chemotherapy and had short overall survivals (**Supplementary Table 7**)  Clinical characteristics of two patients with the MED14-HOXA9 fusion gene  Click here for additional data file

Genes (37): BRAF, APC, CALR, ATM, CCND3, CCR7, B2M, ATG5, ABL1, ASXL2, ARC, BLNK, CCND1, BRCC3, ARID1A, BRCA2, ASXL3, BCORL1, BCL6, BIRC3, CCND2, BCL2, ARAF, ARID2, ARID5B, BTG1, BTK, ATG2B, CCR4, ASXL1, ANKRD26, CBL, CARD11, BCOR, BRCA1, ATRX, ARID1B
Column: DataSheet_1.xlsx-Supplementary_Table_5-Supplementary_table_5_A_pannel_of_222_genes_detected_by_next_generation_sequencing

Genes (37): CEBPA, CRBN, CIITA, CD28, CRLF2, CD58, DNM2, CTLA4, CDKN2A, CUL4B, EED, CD79B, CSF1R, EGFR, CHD8, CTCF, DIS3, DDX3X, EGR2, CDKN1A, EGR1, CD274, CXCR4, CDKN2B, EP300, CYLD, DNMT3A, CTNNB1, DHX15, CREBBP, CEBPE, DDX41, ECT2L, CSMD1, CSF3R, CD79A, CDKN2C
Column: DataSheet_1.xlsx-Supplementary_Table_5-Unnamed_1

Genes (37): FGFR1, ID3, HNRNPA2B1, IL7R, IKZF3, FGFR3, EZH2, FAT1, FOXO3, FLT3, GATA1, EPOR, EPHA7, HRAS, GNAI2, GATA3, IDH1, HACE1, FYN, ERBB3, ITPKB, FBXW7, FOXO1, INPP5D, INO80, IRF4, FAS, GNA13, ETNK1, IDH2, IKZF2, ETV6, IGLL5, IKZF1, GATA2, JAK2, JAK1
Column: DataSheet_1.xlsx-Supplementary_Table_5-Unnamed_2

Genes (36): NFKB1, KIT, MECOM, NPM1, KLF2, NOTCH1, MYD88, PAX5, KDM6A, KANSL1, MGA, KMT2A, PHF6, KMT2D, NOTCH2, MET, MYC, PIGA, PDGFRA, MED12, NRAS, NFKB2, MAP2K1, NT5C2, NF1, JAK3, PDGFRB, PDCD1LG2, KMT2C, KRAS, NFKBIE, MAPK1, MEF2B, PIK3CA, MPL, MFHAS1
Column: DataSheet_1.xlsx-Supplementary_Table_5-Unnamed_3

Genes (37): SETBP1, PRDM1, SH2B3, SRP72, SAMHD1, SH2D1A, PRKCB, RB1, SF3B1, RPS15, RET, RAD21, SOCS1, POT1, SGK1, RAF1, SMARCA4, RRAGC, SPEN, SMC2, PIM1, PTPN11, RUNX1, SMC1A, SMC3, RELN, RHOA, PTPRD, PLCG2, SETD2, PTPN1, PTPRK, PLCG1, PTEN, PPM1D, SMARCB1, SOS1
Column: DataSheet_1.xlsx-Supplementary_Table_5-Unnamed_4

Genes (37): UNC13D, ZAP70, STAT4, ZBTB7A, STAT2, TP53, TNFRSF1B, TET2, STAT3, TRAF3, WT1, SYK, TCF3, U2AF1, SRSF2, VHL, TBL1XR1, STAT6, VPREB1, ZNF292, TNFAIP3, TET1, TP73, ZRSR2, TENT5C, SUZ12, ZMYM3, STAT5A, ZEB2, STAT1, XPO1, STAT5B, STAG2, TNFRSF14, TYK2, VAV1, TP63
Column: DataSheet_1.xlsx-Supplementary_Table_5-Unnamed_5

Paper: PMC8341862
